Gene lists read by software from the paper's tables and supplementary files (Rummagene). Names were converted to human gene symbols, whatever the organism studied; row order is not kept.

Genes (5): CCL25, CXCL13, CXCR4, IL26, IL2RA
Column: fimmu-15-1396284.nxml-Table_2-Variable

Genes (9): CCL25, CXCL16, CXCR2, IL12RB1, IL17A, IL17D, IL17RA, IL21R, IL2RA
Column: fimmu-15-1396284.nxml-Table_3-Variable

Genes (8): CXCR6, IL10RA, IL11, IL12RB1, IL17RC, IL25, IL7, IL7R
Column: fimmu-15-1396284.nxml-Table_5-Variable

Genes (5): CXCL11, CXCL2, IL12RB1, IL15RA, IL20RB
Column: fimmu-15-1396284.nxml-Table_6-Variable

Genes (6): CCL15, CCL21, CCR10, CXCL11, CXCR4, IL21R
Column: fimmu-15-1396284.nxml-Table_7-Variable

Genes (5): CCL16, CCL21, CCL25, CXCL11, IL10RB
Column: fimmu-15-1396284.nxml-Table_8-Variable

Genes (22): CCL15, CCL16, CCL21, CCL25, CCR10, CXCL11, CXCL13, CXCL16, CXCL2, CXCR2, CXCR4, CXCR6, IL10RA, IL10RB, IL11, IL17A, IL17D, IL17RA, IL20RB, IL26, IL7, XCR1
Column: fimmu-15-1396284.nxml-Table_9-Unnamed_0

Genes (66): ACKR3, CCL1, CCL11, CCL13, CCL14, CCL15, CCL16, CCL17, CCL18, CCL19, CCL2, CCL20, CCL21, CCL22, CCL23, CCL24, CCL25, CCL26, CCL27, CCL28, CCL3, CCL4, CCL5, CCL7, CCL8, CCR1, CCR10, CCR2, CCR3, CCR4, CCR5, CCR6, CCR7, CCR8, CCR9, CX3CL1, CX3CR1, CXCL1, CXCL10, CXCL11, CXCL12, CXCL13, CXCL14, CXCL16, CXCL17, CXCL2, CXCL3, CXCL5, CXCL6, CXCL9, CXCR1, CXCR2, CXCR3, CXCR4, CXCR5, CXCR6, IL10, IL10RA, IL10RB, IL11, IL11RA, IL12A, IL12B, IL12RB1, IL12RB2, IL13
Column: Table1.xlsx-Hoja1-Supplementary_table_1_Genes_included_in_the_designed_NGS_panel_corresponding_to_interleukins_and_chemokines

Genes (66): CXCL8, IL13RA1, IL13RA2, IL15, IL15RA, IL16, IL17A, IL17B, IL17C, IL17D, IL17F, IL17RA, IL17RB, IL17RC, IL17RD, IL17RE, IL18, IL18R1, IL18RAP, IL19, IL1A, IL1B, IL1R1, IL1R2, IL1RAP, IL1RN, IL2, IL20, IL20RA, IL20RB, IL21, IL21R, IL22, IL22RA1, IL22RA2, IL23A, IL23R, IL24, IL25, IL26, IL27, IL27RA, IL2RA, IL2RB, IL2RG, IL3, IL31, IL32, IL33, IL33R, IL34, IL36R, IL3RA, IL4, IL4R, IL5, IL5RA, IL6, IL6R, IL7, IL7R, IL9, IL9R, XCL1, XCL2, XCR1
Column: Table1.xlsx-Hoja1-Unnamed_2

Genes (23): ACKR3, CCL16, CCL25, CXCL16, CXCR2, CXCR4, CXCR6, IL10RA, IL11, IL12RB1, IL15RA, IL17A, IL17D, IL17RA, IL17RC, IL21R, IL25, IL2RA, IL4R, IL5RA, IL6, IL7, IL7R
Column: Table3.xlsx-Hoja1-Unnamed_6

Genes (19): CCL15, CCL16, CCL21, CCL25, CCL28, CCR10, CXCL11, CXCL12, CXCL2, CXCR4, IL10, IL12B, IL12RB1, IL15RA, IL20RB, IL21R, IL33, IL6, IL7R
Column: Table3.xlsx-Hoja1-Unnamed_11

Genes (12): CCL15, CCL16, CCL21, CCL25, CXCL11, IL10, IL10RB, IL12B, IL12RB1, IL1A, IL20RB, MID1
Column: Table3.xlsx-Hoja1-Unnamed_16

Genes (30): CCL15, CCL16, CCL21, CCL25, CCR10, CXCL11, CXCL13, CXCL16, CXCL2, CXCR2, CXCR4, CXCR6, IL10RA, IL10RB, IL11, IL12RB1, IL15RA, IL17A, IL17D, IL17RA, IL17RC, IL20RB, IL21R, IL25, IL26, IL2RA, IL3RA, IL7, IL7R, XCR1
Column: Table5.xlsx-Hoja1-Unnamed_3

Paper: PMC11377344
